Gene lists read by software from the paper's tables and supplementary files (Rummagene). Names were converted to human gene symbols, whatever the organism studied; row order is not kept.

Genes (5): AQP1 CPB1 LRPAP1 NDUFB6 WBP2NL
Column: EHF2-7-4005.nxml--Unnamed_0
Caption: and RAP (r = 0.47, P < 0.001) were positively correlated with SS (Table **2**)  Relationship between spleen stiffness and haemodynamic parametersrAortic systolic pressurePAWPPASPmPAPRAPCOCI

Paper: PMC7754734
